Gene lists read by software from the paper's tables and supplementary files (Rummagene). Names were converted to human gene symbols, whatever the organism studied; row order is not kept.

Genes (12): FLNB, TAOK3, RXRA, GRHL2, CASZ1, CTSE, CEACAM5, SLC31A1, ATXN10, RSBN1, P3H2, UTP11
Column: mbio.00729-24-s0002.xlsx-Table_S1-Unnamed_6

Paper: PMC11077993
